Gene lists read by software from the paper's tables and supplementary files (Rummagene). Names were converted to human gene symbols, whatever the organism studied; row order is not kept.

Genes (5): NR3C2, VPS18, RHBDL3, GPX3, SGSH
Column: v1.xml-Table_1-Unnamed_2

Paper: PMC3545059
